Paper: PMC6992555
Gene lists read by software from the paper's tables and supplementary files (Rummagene). Names were converted to human gene symbols, whatever the organism studied; row order is not kept.

Column: fped-07-00552.nxml--Genetic_defects
Genes (23): CTPS1, CD40, CD40LG, IKBKB, TNFRSF4, LAT, CORO1A, CD70, MSN, CD3G, DOCK2, WAS, ITK, RHOH, LCK, TNFRSF9, DOCK8, ARPC1B, CARMIL2, ZAP70, WIPF1, CD27, MAP3K14
